Paper: PMC12591416
Gene lists read by software from the paper's tables and supplementary files (Rummagene). Names were converted to human gene symbols, whatever the organism studied; row order is not kept.

Column: pone.0334230.s001.txt--Glucocorticoid-related
Genes (361): MFGE8, SEC14L1, SFN, STAT5A, CYTIP, PTGS2, EIF4E, NR0B1, POU5F1, SPINK13, TGFBR3, IL13, MNDA, SERPINB9, CYP17A1, DUSP4, SPI1, DEFA4, FGFBP1, PBX1, ZIC2, FLT3, GLIPR1, STAT5B, MAPK1, PDE11A, METTL21C, IL4, HNRNPU, SMARCB1, IRF1, PTPN11, AHNAK, CYP3A4, ABHD2, GNAS, CDKN2A, AKAP13, FGG, ATP5F1A, CFLAR, FECH, LRRC8A, CYB5A, USP48, GADD45B, CREM, DNER, EGR1, ZNF571, QRSL1, IQSEC1, LTF, ITPR3, RELA, LYZ, TBP, POU1F1, HMGCS2, LMO3, PCK2, PPP5C, NCOA1, ANXA1, NNT, CBR1, RXRA, SRD5A2, SUMO2, SSTR5, SMARCE1, CDK5, CASP9, AKR1C4, HSD3B1, B3GNT5, FBXO32, PRRG4, ABCA1, CSTA, TFAP4, SWAP70, NFKB2, CTNNB1, ACKR3, CDK5R1, MS4A1, CRY1, KMT5B, S100P, KRT17, SNAI2, SMARCA4, IL11, P2RX5, KCNQ1, ALAS2, GHRL, ZNF165, SERTAD2, UGT1A1, PLK2, TNS4, CUL1, POU2F1, NFATC1, GLUL, ALOX5AP, GPR183, GALR1, ASAH1, MSTN, CXCL8, SRD5A1, ETS2, RPS6KB1, EPB41L4B, USP8, CREB1, PTGES3, TP53, MC2R, SMYD3, AFP, TERT, AKR1C2, PRKACA, PDE4B, NRIP1, CDC42EP3, CREBBP, NFKB1, PRKACG, CDKN2B, CSN2, SLC19A2, PDGFB, BAX, ARL5B, GATB, GJB2, PPP1R14C, IFNG, GLI3, DEFA1, PELI1, H6PD, SSTR2, CYP19A1, YWHAH, HSD17B3, NOTCH2, EP300, RGS2, AAAS, ADGRF4, SLIT2, ASS1, SUFU, CHPT1, THBD, CRH, HSP90AA1, ADAM28, SSTR3, USP36, AREG, NR1I2, CRYBG1, MAPK14, LY86, MRAP, FOSL2, VIPR1, ZNRF3, G0S2, SMO, DNAJC15, SERPINF1, CCL2, GATA3, HSD11B2, STAT1, NF2, SLC7A5, AQP1, CDKN2C, ARMC5, AKR1C1, POMC, JUN, FOS, KRT14, GATC, TCF25, PHB1, PER1, SMARCC1, IL1R2, CRHR1, GTPBP1, TRAF7, POR, PMP2, TBX19, MAP3K8, ANKRD11, CD55, MT-ND3, HDAC1, ENC1, SERPINA6, AIRE, SEL1L3, PRL, HTR1A, GABARAPL1, KLF9, STAR, PDE8B, CDH23, AKR1D1, JAK2, SSTR4, ISL1, CGA, DUSP5, IL6, AKT1, DDIT4, NCOR2, CCL20, GRK5, MAPK10, TSG101, TXNRD2, RET, NR4A2, MAPK8, MAPK9, MAPK11, GPR153, ZFP36L2, ZNF331, AXIN2, ZFP36L1, MAX, LY96, BGLAP, BRAF, NAV3, ZNF764, ETNK2, PCK1, PCSK1, FAM107A, CPEB4, SMAD3, TACC1, TBX21, MMP1, BCL2L11, PRKAR1A, FGD4, SCNN1A, KLHL2, KTN1, S100A8, ATRX, STC1, BIRC2, IL2, CAVIN2, ABCD1, SPRY1, TNFAIP3, NR4A3, ANGPTL4, MGAM, GPR65, UBE2L3, CEBPB, CA1, ROBO1, IGF1R, CDKN1B, CBX2, STOM, EDN2, PRMT2IP, BAP1, FKBP4, P2RY10, DIDO1, KCNJ11, TXNIP, GPR18, PIK3CA, CDKN1A, GSK3B, VNN2, SLC26A2, IL13RA1, NPAS4, ICAM1, HDAC2, GSK3A, SGK1, RGS13, SELE, ZFP36, IFNGR1, NCOA2, IL5, HSD3B2, NR3C1, CRY2, ITGAM, HSD11B1, CYP21A2, SMARCC2, IGFBP7, CYP1B1, SLIT3, GAL, TSC22D3, BIRC3, DDX39B, MDM2, CYP11B1, EZR, TSPO, PTPRC, SMARCD1, NR4A1, CYP11B2, NR1I3, BMAL1, REST, PRKACB, AMIGO2, DDX17, SELENOM, MYOD1, MAPK3, CLOCK, CDKN1C, CYP11A1, MFN1, IDS, BHLHE40, EDN1, ANKRD1, FKBP5, MEN1, SRGN, AKR1C3, CH25H, KRT5, CAD, CSF2
